Paper: PMC4215974
Source: Rummagene, which extracts columns of genes from supplementary tables. Genes are given as human symbols even where the study used another organism, and not in the table's order.

Column: v1.xml-Table_3-Max_cluster_if_not_self
Genes (5): C12orf57 C3 C4A C6 CD1C
